Paper: PMC7618153
Gene lists read by software from the paper's tables and supplementary files (Rummagene). Names were converted to human gene symbols, whatever the organism studied; row order is not kept.

Column: EMS207593-supplement-Supplementary_material.pdf-1-Closest
Genes (22): SLC22A11, RREB1, HNF4G, TMEM171, NRXN2, PRKAG2, PDZK1, ATXN2, INHBB, A1CF, SLC17A1, STC1, SFMBT1, SLC2A9, SLC16A9, GCKR, UBE2Q2, INHBC, VEGFA, BAZ1B, ABCG2, TRIM46

Column: EMS207593-supplement-Supplementary_material.pdf-3-Closest; EMS207593-supplement-Supplementary_material.pdf-5-Closest
Genes (7): SLC22A11, ABCG2, HLF, TMEM171, SLC2A9, PDZK1, HNF4G

Column: EMS207593-supplement-Supplementary_material.pdf-4-Closest
Genes (26): VEGFA, ATXN2, INHBB, RREB1, INHBC, SFMBT1, UBE2Q2, SLC2A9, PDZK1, SLC22A11, TRIM46, NRXN2, NFAT5, SLC17A1, PRKAG2, BAZ1B, MAF, SLC16A9, ABCG2, STC1, A1CF, TMEM171, HLF, GCKR, HNF4G, IGF1R
